Paper: PMC8874170
Gene lists read by software from the paper's tables and supplementary files (Rummagene). Names were converted to human gene symbols, whatever the organism studied; row order is not kept.

Column: sj-xlsx-1-bbi-10.1177_11779322221079232.xlsx-Sheet1-Unnamed_9; sj-xlsx-1-bbi-10.1177_11779322221079232.xlsx-Sheet1-Unnamed_11
Caption: sj-xlsx-1-bbi-10.1177_11779322221079232 – Supplemental material for Bioinformatics Approach to Identify Significant Biomarkers, Drug Targets Shared Between Parkinson’s Disease and Bipolar Disorder: A Pilot Study  Click here for additional data file
Genes (525): IRAK3, PEAR1, EPHA2, SHISA3, IL32, HMOX1, ICAM2, ADM5, ADH1B, SCARA5, CHORDC1, S100A11, MEIKIN, KLRC2, ARHGAP11A, ZAR1L, JCHAIN, WNT6, TGFB3, LEF1, FXYD2, SLC18A1, MT2A, TP63, SELL, BAMBI, TBX19, FOXF1, TGIF1, CYYR1, TM4SF1, PPP1R27, MNX1, FYB1, SLC12A7, C6orf118, P2RY14, PAQR6, SH2D1A, SLC25A48, MGST1, TMEM238L, EVI2B, GJA9, APOC1, MT1F, SERPINH1, NID1, FXYD3, TNFRSF10D, VNN2, H2BC9, MOG, PPBP, ANKRD37, SPACDR, SLPI, SPR, ANXA2R, TMEM176A, SLC19A3, UBQLNL, ADGRL4, PDGFRL, SNX31, WFIKKN2, TBX2, MT-ND3, ANPEP, KCNJ13, B2M, TLR5, MDFI, ANP32B, FOXC1, HLA-DPB1, CFB, SIX1, GJB2, RASSF9, P4HA1, SH3BGR, C9orf152, PYURF, TMEM31, PRG4, COXFA4L2, APOLD1, EGFL8, GARRE1, FCGR2A, TMC4, VIL1, POU5F1, HSPA1B, CCDC81, C1orf87, C7, TNFRSF10A, DNAJB4, EVC2, PLOD3, HSPD1, FOXD1, CCN4, UPK1A, CLEC2B, RGCC, CAPN12, EMCN, SYTL4, MT-ND6, GNL1, CYSLTR2, FGR, CGAS, NANOS2, HSPB1, GEM, ADIRF, HOXB3, WNT3, LILRB2, WDR38, PSMB11, PCDHA13, PLAAT4, ITGB6, ADGRG3, SLC1A7, VEGFC, NPIPA7, CXCR4, ORM2, MAGEA12, ANKRD22, ITGA10, IFNA2, BAG3, CRYAB, H3C6, CCDC160, FER1L6, RIPOR3, CFAP96, TCEAL9, OCLN, SLC22A2, CXCL2, HSPE1, CD37, HMGN5, CCL20, OCSTAMP, OTOS, REP15, KLKB1, S100A8, LRRC32, HEYL, S100A4, LILRA5, ANGPT2, CTAGE8, DDIT4, CELSR1, DSC3, MRPS6, CARD16, LILRA2, ARHGEF19, LRRC69, ADH1C, SMN1, CFHR3, SERPINI2, CFI, C4B, H2BC11, MS4A14, ASPN, HLA-C, GNGT1, DAZ1, FCAR, ADM, LILRB1, HSPA1A, PLAAT2, ECSCR, KCNE4, CXCR2, PPP1R18, GNRH1, PARVG, CYP39A1, AADACL3, OGN, BCL6B, MT1E, SYCE3, TAB2, HTRA3, RPL21, MYCT1, ADH6, RNASE4, RPL9, IL18RAP, CLDN5, MT1G, MBP, CSAG1, PLAC8, SIX2, TCF19, PLEKHN1, SERPINA1, UCMA, RNF17, LCN2, MT1M, TREM1, CP, GNG11, SCT, CCDC152, ANG, STC1, TNFRSF6B, PIGR, PROK2, ID3, H2AC6, GTSF1, MYL3, CD52, LSMEM2, AGPAT1, SAGE1, PSORS1C1, SPINK8, NOTCH4, TBX3, PAGE2B, IFITM1, LILRA4, SOCS3, TNFSF14, NOSTRIN, HLA-B, CYBA, KLK1, CST7, CASP4, CLIC1, DDIT4L, CXCL10, MS4A6E, NFE2, GPER1, CYP4B1, CCDC102A, CD177, CD58, LTA, BRDT, MS4A6A, CLIC2, DIAPH3, C4B_2, C10orf105, LRG1, LCN10, SH3TC1, LILRB4, MMEL1, FOXL2, GAGE10, PLA1A, TCF15, RGS1, CLDN23, STON2, SULT1C2, SQOR, RAB20, CYP21A2, IRF7, FGFBP2, C19orf33, SLC11A1, LSMEM1, TMOD4, HLA-DOA, UGT2B11, DTX2, FLOT1, HLA-F, LILRB3, TM4SF18, CCNA2, CEBPD, LENG9, DDX39B, C2CD4B, TFPI2, CSF3, SERPINA5, AQP1, UPK1B, CXCL6, FMO3, DOK2, PODN, RPL34, CYTIP, CSF1, TSEN34, ECM2, CXCL11, H4C8, HLA-DMA, ANXA3, CALML4, CGB3, SGMS2, CDKN1C, SLCO4A1, CYP1B1, FCGR3B, PTCRA, NFKBIA, FNDC11, S100A12, CXCL3, KIF1C, HLA-DMB, MEF2B, TLR8, S100A10, MGAM, C2, MATN3, TFAP2C, CMTM3, SLC16A12, AGER, IFITM5, C1orf105, RUNX3, CCL26, CDIP1, CCHCR1, TENT5A, GPX8, SULT1A3, GPR4, MAFF, NKX6-1, LST1, ATOH8, BCAS1, COPS9, ADRA2B, GJA4, YBX3, CES1, DNASE1L3, FGL1, PRELP, APOM, NFKB2, PPDPFL, NPC1L1, OR2H2, HLA-DPA1, TDRD10, MLKL, MSX1, KRT16, FCN2, ITGA5, METRNL, PPP1R42, IL1R2, RNASE6, H2AC8, HVCN1, FAM167B, IHH, H4C5, PCK1, LSS, MIA, TMEM71, PPP2R3B, PMAIP1, CD99, CASP7, S100P, KIF5B, CLEC4E, RIPK4, HSPA6, IFITM2, CASP1, TRIP10, CDA, HIGD1C, RRAD, NLRP4, CASP5, CLEC12A, DNAJB1, HLA-DQB1, PAIP2B, R3HDML, ESM1, GNG8, GABRE, SRPX2, LCE5A, TNFAIP6, PI16, HHEX, APOA1, SLC6A12, TPSG1, MT1A, HLA-DRB1, AKR1C1, PCSK5, TMEM92, ADI1, ADAM9, MYOT, SRGN, DAXX, TSPAN19, MYL12A, LYZ, CFAP47, MAP3K19, FGF23, MMRN1, DLEC1, NXN, SERPINC1, TMEM100, HLA-DOB, SAP25, GIMAP7, HIGD1B, PRKAG3, TBX5, CKS2, LY96, IL9, OLAH, PRB1, DRD4, MPZL2, SCGB1D2, CLDN22, IL18R1, TBX15, CXCR1, CXCL1, G0S2, ANXA1, GPSM3, CDC14A, FITM1, PABPC4L, DDAH2, KCTD4, CCRL2, CDKN2C, MT1H, DCN, H2BC5, RXFP2, SYTL3, VIM, MND1, SLC52A3, MLPH, TNNI2, MICB, NLRP6, SOX3, MRAP, FOXJ1, TPD52L1, MMP8, LUM, PLA2G2A, DOC2B, A4GALT, OTOG, SPMIP10, CCR2, GAS1, CXCL8, MYL4, H1-2, ALLC, PTH1R, SLC9C2, CPA2, FAM187B, CPAMD8, NUPR1, IL18, CLDN7, LPAR1, CLEC1A, MMP9, NPIPB8, NQO1, TUBAL3, PERP, HP, CFH

Column: sj-xlsx-1-bbi-10.1177_11779322221079232.xlsx-Sheet2-Unnamed_9; sj-xlsx-1-bbi-10.1177_11779322221079232.xlsx-Sheet2-Unnamed_11
Genes (595): TP73, COL19A1, ATP2A3, ST8SIA2, GPR52, SEMA3E, CBLC, TMEFF1, SYT2, SPATA31H1, STARD5, NTN3, SLC26A5, RGS7BP, SCAND3, P2RY4, ADGRG4, AQP12B, TP53TG3, MMP13, LINGO3, FAM86B1, HSD3B1, CCDC184, IQSEC3, GPR3, PTPRS, SKOR1, SPTBN2, SMIM17, CNTNAP5, N4BP3, IGFBPL1, CYP4A11, FREM1, NPBWR2, CELA2B, TRANK1, CCDC177, CDH22, GRID2IP, IQCJ-SCHIP1, MRLN, MICAL2, SCNN1G, RTL4, INSYN2B, TMEM61, DNAH10, MANSC4, LMAN1L, PROKR2, RDH13, LAMC2, SLC8A2, SLC7A4, ST8SIA5, SCRT2, AVPR1B, TRMT9B, CA9, LTB4R2, ADAMTS16, SLC35F4, VWC2, SMPDL3B, OR14I1, IL12RB2, MINAR1, KLHL34, GOLGA8K, ST20-MTHFS, EGR2, TUBA3E, SOST, TBC1D28, VEPH1, ARHGAP23, C10orf95, DLGAP2, GPR158, GABRA6, STAC, MPV17L, KCP, TSPO2, DISP2, OR2AK2, CASTOR2, MIXL1, CACNG2, LARGE2, SYTL1, INPP5J, ADCYAP1, C4orf17, HLA-DPA1, HTR4, ZFP69B, RASSF7, NOL4L, SERPINE3, ZNF521, BSN, VGF, CLEC4F, GJB3, PRRC2B, PCP2, LENG9, RIMBP3, CCL15, CCKAR, CYP26B1, MC5R, SP6, SPATA31A7, MRGPRE, ZIC1, RHBG, TSPAN9, NPY4R, BIVM-ERCC5, TMEM151B, NT5C1A, LHX1, GPR26, CACNA1A, CLCNKA, WSCD2, SLC67A2, CRHR1, CALCB, COL13A1, TCP11L1, FAM180B, TVP23C-CDRT4, EPB41, CACNB4, EIF5AL1, ANGPTL7, ERICH6B, ZNF747, SPDYE2, ADGB, GJD3, LRRC14B, AVPR2, MAS1, G6PC2, ATP8A2, GPRASP1, ZIM2, HSFX1, SNURF, MCIDAS, NYAP2, CACNA1S, PNOC, OBSCN, MMP24, CFAP299, CHRNA6, OR1F1, CIROZ, WDR88, F7, OR2AG2, GPRIN2, GOLGA8N, SLC22A31, NEUROD1, WNT8B, REN, NLRP2B, SOWAHB, HCN4, SIDT1, OR7A17, NAT8, PCDHAC1, PATJ, PRSS37, ATP1A3, RASGRF1, CDIP1, OR2C1, ANKRD40CL, PRLHR, SPMAP2, KCNA3, PCDHGC5, PPT2, CBLN3, SSTR4, CCL4, SRCAP, FHIP1A, GPR179, FRG2B, EN2, PAX7, ZNF544, P4HA3, CCDC175, TCF19, GRB7, JMJD7-PLA2G4B, SIAH3, CALB2, GPR25, SPP2, GFRA3, PAX2, CFAP77, SYN3, CERKL, TC2N, TMEM63C, GOLGA8R, SST, VSIG8, RFPL1, H1-7, SOCS7, CDC42BPG, CHRNA3, SLC36A1, IRF6, TSPAN32, PRAG1, MOG, SLC6A17, HTR6, CHRNA2, PRR15L, HERC2, CRTAM, PNLIPRP1, IGSF9B, GNL3L, CCDC85A, C8orf44-SGK3, ARC, GPR45, PKLR, RAB3B, CRIPTO3, NDUFB8, ABCG4, AQP7, KRTAP5-2, SPDYE1, PPP1R17, FAT2, GLRA1, PBX2, LBX1, SLC35E2B, C20orf204, GBX2, A3GALT2, ESR1, GPR149, FOXI3, CBLN1, PLCB4, APBA2, RNF223, CDK5R2, RBBP8NL, RBFOX2, MUC5B, DUX4, FAM50B, PKIB, TRIM74, C21orf140, FMC1-LUC7L2, ZNF251, ANKRD63, NRK, MYH8, ALPG, APBA1, SHANK1, KASH5, CACNG5, PCDHA11, CCL19, RHO, MDC1, PRPH2, TRIM55, BUB1B-PAK6, PPAN-P2RY11, GRM4, CLEC4M, INS-IGF2, GABBR1, KIF4B, TAF1L, PCDHGA7, MUC5AC, STH, CALN1, TADA2A, EGR1, UBASH3B, ZBTB22, IL17C, KRT5, ZNF221, CALB1, SLC22A13, PLA2G4F, DYTN, C20orf144, RELN, C11orf42, GCNT4, HMCN2, AKAIN1, PAX3, SLC22A24, ENTREP2, ZNF727, GOLGA8O, CPEB1, GRK1, TAPBP, OR2M4, ADAMTSL1, KCNJ12, MCHR1, TAS2R3, TNC, GRM5, LCN8, SOFU1, CIB4, INSL6, TUBB1, NEFH, KCNH7, NLRP2, USP17L1, CHRM4, NPY4R2, SFN, DOP1B, ASTL, ADRA1B, BDNF, GOLGA6A, COMP, IL1RAPL2, ITGA4, CTAG1B, MTNR1A, SCHIP1, PNPLA3, POMK, RGS8, USP17L7, ARHGAP20, EGR4, TRIM58, SHISA8, LRTM2, RAB37, C1QL3, IL16, FAM169A, FAM163A, CSNK2A3, FLT3, KCNC3, SPHKAP, CCDC188, PLEKHG5, ADAMTS5, TRPC5, RORC, SCN5A, NPTX1, SLC18A2, RPEL1, HBD, PRB3, LGR6, ATP5MF-PTCD1, MTCL1, GALNT5, ZYG11A, NXPH3, OTOL1, BARHL2, MCHR2, SLC35G6, CHRNB3, CRACD, GRPR, FGF5, RCAN3, TUBA4B, OR52W1, TMEM190, GPR61, KCNV2, CYP2A6, SLIT3, MNMIP1, GAL3ST2, CIMAP2, RPH3A, CAMK4, GATAD2B, H2AC15, TTC34, ANK1, KRT31, SPATC1, SFTPA2, CYP2D6, BCL2L2-PABPN1, NRIP3, GPR68, OR7D2, SHF, SYT14, DMRTC2, IL17REL, SVOP, SPTB, FADS6, OR10A2, IAPP, KSR2, CDH15, SPATA46, CDH18, IFNL4, GNG13, CPLX4, LEMD1, LRRC38, NUTM2A, CLSTN3, TATDN2, LOXHD1, FSTL4, XYLB, GPR21, TNXB, CLCNKB, VWA7, PDZK1, ABCC1, NBPF20, FBXO31, VARS1, CHGB, LENG8, KRT33B, ZNF860, FAM90A1, XKR7, HRNR, DGKK, PSG4, OPRL1, UQCR11, FOSB, SLC1A6, ASB16, NXPH2, ETV1, TAS2R1, OR10AC1, RBM27, MUC6, HCRTR1, EXPH5, TRIM67, MPP3, WNT1, ALPP, SEZ6, SPATA31F1, CDKL2, FBXL18, SYNGAP1, PROX2, GOLGA6B, EPX, UGT2A1, GOLGA6L7, CRHR2, ITGB3, ZNF157, BDH1, ZNF454, ALAS2, EOMES, OR1L8, IL2RB, IRS4, TTLL8, COL27A1, PVRIG, IER3IP1, MAGEA8, UTS2R, HSD3B2, MPL, AKT3, PCDHGA6, TENM1, H3-5, GRID2, HOXB13, CER1, DCAF8L2, NPAS4, LINGO4, NOMO3, COLEC10, DAO, PCDHAC2, NCR3LG1, GPLD1, MAB21L1, WDR46, ERFE, PCDHA9, RBPJL, C3orf49, RNF103-CHMP3, ZIC4, DUSP4, SPDYE6, PRR35, GAD2, DYDC1, USP17L11, COL25A1, GCOM1, PALM2AKAP2, INCENP, ZP2, LHX4, OCA2, SLX4, DNAJC5G, KLHL11, HTR1A, PENK, TSPAN18, RNASE10, MDGA1, TLL1, FOXO6, CLDN3, TSSK4, DOC2B, FBLN7, FSTL5, COL22A1, ZFP41, MASP2, RAD17, PCSK9, TBX10, PCDHA6, SCNN1B, HTR3B, PCDHGC3, NMNAT2, CHRNB2, PVALB, SMIM10L1, PGLYRP1, MAB21L3, LENEP, PLEKHD1, CNPY1, CYP2A7, ESRP2, LPA, GRIFIN, GOLGA8J, SYT12, SLC32A1, TBC1D10C

Column: sj-xlsx-5-bbi-10.1177_11779322221079232.xlsx-Sheet1-Unnamed_2
Caption: sj-xlsx-5-bbi-10.1177_11779322221079232 – Supplemental material for Bioinformatics Approach to Identify Significant Biomarkers, Drug Targets Shared Between Parkinson’s Disease and Bipolar Disorder: A Pilot Study  Click here for additional data file
Genes (6): B2M, CASP4, IL18R1, CYSLTR2, TNFRSF10A, ATP2A3

Column: sj-xlsx-2-bbi-10.1177_11779322221079232.xlsx-Sheet1-Unnamed_9; sj-xlsx-2-bbi-10.1177_11779322221079232.xlsx-Sheet1-Unnamed_11
Caption: sj-xlsx-2-bbi-10.1177_11779322221079232 – Supplemental material for Bioinformatics Approach to Identify Significant Biomarkers, Drug Targets Shared Between Parkinson’s Disease and Bipolar Disorder: A Pilot Study  Click here for additional data file
Genes (248): NDUFS5, NMI, CHI3L1, PDE10A, DNAJB9, APOBEC3G, RPS3A, ANGPTL4, CASP4, PCDHA12, CD36, NR4A2, PAEP, C1orf54, ATAT1, CPVL, RLIG1, KRT26, TRDN, EIF2S1, RPS29, FREM3, FHAD1, PSMA6, NAMPT, BAZ1A, COX6C, FREM2, HLA-B, RPS15A, SPATA31F3, SERPINA3, COL15A1, PFDN5, SRGN, ANGPT1, NLRP2B, HAMP, HLA-DPA1, RPL36A, RPL39, BAG6, MS4A4A, CDKL1, RPL34, HILPDA, COX7B, TGFBR1, SKIDA1, RPL37A, HOXB7, EXO1, TNXB, ANKRD20A1, SEMA3A, ATP5MK, VSIG4, SLC4A7, TIFA, RPS20, PSKH1, ALAS2, SRGAP1, RPS25, RIOK2, IL33, ZCCHC10, SEC61G, PLOD2, AKT3, STEAP4, TIPARP, ANKRD30A, DTX2, CLDN19, CFAP20DC, GATD3, SLC45A2, DDIAS, RPL31, RDH10, GIPC2, PLAC8, NME7, BDP1, HRG, GMFG, ARFGEF2, HDX, MICU3, SPP1, BRDT, COX17, ULK4, FOXH1, FABP7, MOB4, RPS21, CCDC102A, NEK2, CTXN3, GLRX, LVRN, LST1, BPI, COX16, SNRPE, AICDA, PYGL, KCNMB3, CKS2, MPZL3, TM4SF20, CCDC91, CCDC7, MATR3, PAPSS2, ZBED6, B2M, XKR9, RPS9, ZNF28, POLQ, COPS2, PRDM6, MICOS10, CPNE8, NDUFB1, MS4A6A, CYSLTR2, C8orf88, RPL36AL, MT1E, ZNF236, PLN, RPS27A, GPATCH11, ARPP19, MT1A, PI15, MAN1A2, FCGR3A, SERPINF1, RPS27L, GOLGA6L6, ZC3H8, CARD16, HBB, CLEC5A, EIF3E, MT1X, CCL2, TTC33, TLR2, CEBPZ, GTF2H2, CDC25A, MINAR2, GULP1, RPL7, RPL21, OR10A4, CPB1, NDUFB3, CIBAR2, ASAH2, GABBR1, CEACAM21, RPSA, HS3ST3B1, TNFRSF10A, CLIC1, C3AR1, ZNF267, ZNF792, ZNF92, COL25A1, PCARE, RSL24D1, EZHIP, MTHFD2, PUS7L, RBM27, ANKRD18B, TMC4, ACAP1, BIRC5, RPL23, FPR1, TSLP, CLEC2B, FGF23, MTCL3, SETD9, UQCRB, RPS18, DOCK11, ACP3, IL40, HBG2, RAB8B, RPS17, MT1G, TRIM74, IL33R, ADAMTS9, POLR1H, CCDC178, FABP5, CLUL1, PNP, S100A13, UBN2, TM4SF1, GCNT3, TOMM7, CREM, FCGR1A, TASOR2, KLK11, CD44, CACNB4, DUT, OR51E1, ATP5F1E, RNF212B, ENPEP, CRISPLD1, MT1M, BCL2A1, MT1F, ZHX1-C8orf76, FHL5, CD14, CCR1, IL18R1, RPS23, RPS12, NDUFA1, BRD2, BEND2, THBD, TEX15, PSMA2, SLX1B, SCN4A, MRPL33, LILRB1

Column: sj-xlsx-2-bbi-10.1177_11779322221079232.xlsx-Sheet2-Unnamed_9; sj-xlsx-2-bbi-10.1177_11779322221079232.xlsx-Sheet2-Unnamed_11
Genes (119): SIK1, TMEM125, ASPRV1, ZNF578, TEX22, MMP25, VEPH1, NKG7, MYO1D, CYSRT1, PLEKHG4, LDB3, FBXL8, TMEM278, THEM5, DUSP10, SGK2, SSC4D, HOATZ, MRC2, DQX1, CFAP100, PLXNB3, IZUMO1, HLA-A, TNK1, CD82, H3C15, TM6SF2, ADAMTS7, TGIF2, MDC1, TAPBP, ST6GALNAC2, SULT1A2, GLYATL2, PRRC2A, TMEM235, SHBG, HLA-DPB1, CLEC10A, DHX16, DEF6, H4C14, IGSF5, MOG, SLC39A5, DENND1C, LPAR2, FA2H, KNTC1, PTDSS2, H3C14, CATSPERQ, ITIH4, NKX6-2, OPALIN, CATSPERE, CYB5R2, ERBB3, BRD2, GAL3ST1, WNT11, PPP1R11, DNAH10, INSC, WNK4, CHST5, PHF1, ADAMTS14, CREB5, SRRM5, ELOVL6, ATP2A3, C1orf56, PLEKHH3, COL4A3, HLA-DQB1, HNF4G, PSMB8, CASQ2, POLR2J2, ARHGEF15, ZC3H12A, LENG1, GAL, TBCD, VWA8, PLEKHM1, BRWD3, DACT2, CDC50B, PMF1-BGLAP, DCDC2B, KLK6, GRID2IP, TTYH1, DDX39B, VARS2, NGFR, CDC42EP1, CYP2D6, PLK1, ARSL, ZCCHC18, RARRES1, ADAT3, GINS3, TNNI1, PBX2, PPP1R18, LILRB3, IL2RG, CDK3, CMTM5, LRP2, MUC1, VWA1, GPIHBP1
